Source: Rummagene, which extracts columns of genes from supplementary tables. Genes are given as human symbols even where the study used another organism, and not in the table's order.

Genes (20): ERMP1, SEC22A, MACC1, LRCH4, MAGT1, CCN1, CELSR1, THBS1, KRR1, PWP1, LDLR, CYB5R1, FOSL1, JUNB, OSTC, TMEM167A, DKK1, DMAC2, EFR3A, UPF2
Column: ijms-25-02067.nxml-Table_1-Protein_Name

Genes (10): ILK, SENP1, VOPP1, DYNLT3, PGM3, LPAR1, TXNIP, PTMS, PPID, RASA1
Column: ijms-25-02067.nxml-Table_2-Protein_Name

Genes (20): HIP1R, TMEM254, TOR1B, ERN1, NDC1, VMA21, CDKN1A, MACC1, FOSL1, CCDC71L, CCN1, COL6A2, OSBPL8, SORT1, MAN1A2, MT-ND1, POLR1F, ALG5, DKK1, THBS1
Column: ijms-25-02067.nxml-Table_3-Protein_Name

Genes (10): HSF1, LPAR1, SDC1, TXNIP, KYNU, ALAS1, PRKAG1, CIBAR2, HMBS, GTPBP1
Column: ijms-25-02067.nxml-Table_4-Protein_Name

Paper: PMC10889543
